Paper: PMC5124338
Source: Rummagene, which extracts columns of genes from supplementary tables. Genes are given as human symbols even where the study used another organism, and not in the table's order.

Column: JRI-17-199.nxml--Target_gene
Caption: The primers for real-time RT-PCR were designed using GenBank (http://www.ncbi.nlm.nih.gov) and Allele ID software (**Table 1**)  The characteristic of primers used for real-time RT-PCR assaysGAPDHPCNAFSH-RCYP17BMPR-IBBMPR-IIZP3
Genes (5): GAPDH, ZP3, BMPR2, CYP17A1, PCNA
